Source: Rummagene, which extracts columns of genes from supplementary tables. Genes are given as human symbols even where the study used another organism, and not in the table's order.

Genes (9): BTNL2, CCR5, CD86, CTLA4, IFNAR1, IFNAR2, IFNG, IL23R, PTPN22
Column: 1479-5876-9-204.nxml--Gene
Caption: of the polymorphisms. A genotype score for at least one SNP was available for 7**6**  Prediction of clinical activity status by genotype at each of 19 genetic polymorphisms: all response-evaluable patients with genetic polymorphism data and status = benefit or non-benefitBTNL2CCR5CD86CTLA4IFNAR1IFNAR2IFNGIL23RPTPN22

Paper: PMC3239318
